Paper: PMC9562110
Source: Rummagene, which extracts columns of genes from supplementary tables. Genes are given as human symbols even where the study used another organism, and not in the table's order.

Column: 5_abril-parreno_l_et_al_luteal_sup_file2_ioac130.xlsx-Table_S5_DEGs_SuffolkvsBelclare-Gene_Name
Caption: Protein 4 (PCP4), MAM Domain Containing 2 (MAMDC2), Alpha-2-Macroglobulin (A2M), and Thrombospondin 4 (THBS4; **Supplemental Table S2**)  Click here for additional data file
Genes (1705): LIPT2 PLA2G4F PDXDC1 MAN2A2 ARMCX2 PDZK1IP1 CHAF1B COA8 TRAPPC2B EIF4A2 FBLN1 HEPH LPAR6 NOD1 DENND2C RND2 KLC1 DLL4 SELP GIPC2 CAPN1 TTLL1 TRMT9B A2ML1 STAT5A NDUFA13 SESN2 DNAL4 CNTNAP3 PTPRB TMC7 LDB3 NDUFA6 RFFL ST6GAL2 BUB1 TSPAN6 PANK1 BPIFB3 KCNJ14 MORN5 AGAP2 LEPR ZNF789 SNUPN RGS4 FBXO22 RGS12 RAD54L SFN KHK RHOU PIDD1 ANAPC10 BFAR ALKBH3 INHBA TTF1 HTR2B TFPI GPR143 ADAP2 KDM8 C17orf58 MUC3A RUFY4 ADAMTS4 DNAH11 DZANK1 GRIK4 HIVEP1 STYXL1 AKR1E2 GSTZ1 COLEC12 VEGFD ENDOD1 PTPN12 VWA3B FAM167A COL4A2 DOP1A TLE5 ORMDL3 HOXD9 NRIP2 APLNR HIP1 CLU ACVR1B CTNNBL1 CYB5D1 TRIL HLA-DRA SLC15A2 PODNL1 YIPF1 BEND7 ISOC2 C19orf12 RAB38 STK38 ACER2 SERPING1 RASSF7 ZNF354C SSBP3 ADIPOR1 DYNC2I1 IRAK1 CBR4 TBX2 SHKBP1 TMEM163 ARHGAP22 NUDT19 PDCD1 ALKBH7 FHIP1B ECI2 FAM151B ZNRF1 DENND4B SYT8 ZC2HC1C FSTL1 PPM1E METTL17 PLPP2 ATP5MC2 ATP6AP1 CHN1 CRTAP ARHGEF9 SULT1B1 SLCO1A2 TMX4 EPB41 ATPSCKMT NOVA2 SPARC MCOLN2 PTP4A3 HOXA10 WNT5B ESAM NUAK1 ZRSR2 HEBP1 ANXA8 ATP5F1A HOXD3 ACSS1 AMPH TENT5A ACTR5 KCNF1 ZNF214 COMMD2 SPIRE2 MAP3K6 FAM234A C16orf95 SOCS3 PREX1 TIGD4 DUT TCN2 SERPINI2 CNPY4 NAF1 GOT1 ELMO1 FRY FKBP4 CFAP68 SLITRK6 GALNT10 KY TEX52 STK11IP ADGRA2 DGUOK DIPK2B C1QTNF1 TAGLN2 ADAM7 SIPA1L1 ADRB2 PRDM16 CRIM1 PATZ1 EVPL ADAMTS15 DEF6 NDUFB10 UACA DOC2B BARX2 ADCY9 SOX5 ARHGEF37 MFSD6 CC2D1B CAPN11 HNF1B SEC23A ENTPD8 CD8B EXD1 RTL4 ITPRID2 PLPP1 PLPPR2 ABCD3 THBS1 PRRT4 NOX5 PRRG3 IPO13 VAV2 ESRP1 MCUB FOXF1 DSCC1 STEAP2 TMEM86A PCSK5 ADAM20 SLC35F2 AREL1 ACACA C22orf23 AEN METTL22 ALS2CL HACD4 PDE4B RHBDL3 ARAP3 DZIP1L DPP6 RNF157 TNNI1 ERG SLC26A4 JAK3 SLC25A27 FAM229B TICAM1 TPBG CERS6 PRDM2 SPDYC HOMER3 PIEZO2 TEPSIN EMCN FRMPD4 CD96 ZMYND8 PDLIM4 OCLN TRAPPC14 ZNF432 NEK11 ANKLE2 ME1 EVPLL SGK2 LY75 RAP1B FCER2 ZNF154 BAIAP3 KLK4 PLAU KIRREL3 RBM3 NR3C1 NDUFA5 SLFN13 SOWAHA CHCHD10 GSTM4 SCUBE3 ETFA ST8SIA4 RNASET2 TSGA10IP ATF7IP2 PROM2 PKN3 CFAP95 MYH10 CUTC OGDH HEATR4 MAPRE3 ANGPTL4 PSAT1 IL18R1 KIF9 RPRM WSB1 COX15 DNAJC21 PKD2 MRPL44 EGFL6 IL27RA DUSP6 ANKH SLC2A5 SFT2D3 UQCRFS1 RTN2 AGER TMEM144 COL3A1 PLCB4 MTHFD1 RECQL5 COQ9 TRPV2 NPY1R PTPN21 R3HCC1L TNNI2 PDHA1 CPT1C CD101 MAGED4B ELMO2 SLC37A4 C1QTNF5 LAMA3 CC2D2B MAN2B2 CTSW GPX8 SCARF1 FADS6 PPM1H KAZN PCDHB9 MERTK SH3GL3 EXOC3L2 OSBPL5 LLGL2 SLC25A4 VPREB1 COL1A2 STMND1 LRRC8C MANBA CYP39A1 COX7A1 ADM FECH DGKZ F13A1 IL17RB TNK2 LPO MYCT1 WDR35 GAS6 ATP8B2 F8 GRHL2 SRL FLVCR2 SMU1 COG4 DNAH7 SMPDL3B NDUFA8 HTR4 ACADL RARA SLC43A1 COL6A5 TOMM22 P4HA1 ABCC4 CXCR4 RASEF WDR17 NHSL1 FLAD1 BSDC1 EIF2S1 TRANK1 NFE2L1 LRRN3 PDE1A CCM2L CCSER1 RNF6 C21orf91 UBXN10 COL28A1 TRAIP PMEPA1 TTC8 SEMA4B CYB5R5 GRIPAP1 PTCH2 CCDC88A POLG B3GALNT1 TRPM6 PEAR1 RPA3 MDH1 EPHA10 ABHD6 WDR93 RNF144A STX18 MACC1 HTRA1 ACKR4 BMP6 TMEM234 SLC35D4 PKIB OXLD1 PPP1R3B SNCAIP ROPN1L KATNB1 THPO NSUN7 ENTPD1 CHIC2 HEXIM2 PADI4 PLSCR4 ENG SLFN12L DYNLT1 DLC1 ATP1A1 CNTNAP4 MICB SCIN RPGRIP1L MED12L PKNOX2 HACD3 ATRAID SLC9A1 MEP1B DPYS PLCH1 TMEM131 DYNLT5 NOX4 SOX17 CACNA1C ZNF469 WNT6 FOXC1 CLCN4 CDK2 AZGP1 XRRA1 PPP1R21 TGOLN2 PECAM1 SAMD15 TAOK2 MMACHC ENO4 PHYH GPM6B FAM149A PPEF2 ARMH1 TMC4 TANK EMC4 NPC1 TNNT1 DPY19L2 TMEM130 C9orf152 ETS1 GASK1A FAM171B CIMIP2B LTF NPL GBP6 DYNLL2 S1PR1 OXSM SUCLG1 ABCC8 PRKAG3 TMEM150C DMD PARP11 NDST1 MCOLN3 USP19 PCBD1 HADHB ACTMAP PRODH GRB7 NOXO1 PRIMPOL B3GNT8 SNX16 FAM181A PRCP BBOF1 NDUFAF7 NCKAP5L FGFR2 GADL1 NAALADL2 SPATS1 SYT9 COX6A1 CDK3 GJA1 RSPH1 LTBR VWA5A MLH3 ANKRD62 HSPA4L PKHD1 DNAH6 FBXO16 PLVAP PTPRU DNAH5 RND3 THSD1 SEMA7A RIC8B KIF5C NINJ2 ABHD3 MANBAL RAD51D NPTXR FBXO33 ARMCX4 ADGRL4 JMJD7 DPYSL2 COL9A2 SHMT2 VASN CADPS2 TEKT3 VASH1 MFSD2A PCDH18 TGM1 COBL CTSH IL33 MICOS13 DHDH NT5DC3 SUN1 MTNAP1 SYVN1 HEY1 C4orf54 NT5DC1 DYDC1 TBC1D14 CPD SHE PIGN VSTM5 ASPN UBE2I BEST4 MAN1C1 C20orf96 SIPA1L3 PAM NCAPH ADRB1 SLC22A3 TMEM14C TMPRSS4 IFT70A CALCRL E2F1 STK10 PXDC1 ABHD14A CIB1 GFRA2 RALBP1 F10 ASTN2 ZNF775 EDNRA ANKRD24 EPHB1 RGS5 PHLDB2 CLCN3 DCAF6 ERGIC1 SERTM1 CETN2 BDH1 GOLPH3L SAMSN1 KIAA0753 IQCH PALMD SLC30A5 SEMA3G TNFRSF25 MCUR1 ZPBP2 SLCO2B1 ZNF234 BMP3 C5orf63 RETREG1 CISD1 SERTAD4 ZNF227 TTC36 RENBP GGT5 KATNAL2 ATP5IF1 PIK3R6 CHTF8 AGBL5 LAD1 DUSP12 LRRC34 DSE SLC38A4 TRABD2B S100G CCBE1 ACSS3 TNFRSF21 EPHA4 AKAP14 IGFBP3 TMEM135 MAL ITPRIPL1 PXDN TCTN2 PIWIL3 SCO1 LDB2 IRX5 PARP2 CCNO SERPINB1 HADH IL20RB GPBP1L1 ANO4 GLOD4 CHP1 HPCAL4 PACSIN1 IL17RD CHN2 WWP2 MRPL30 ZNF652 SCN5A RALB ITGA11 LRCH2 ADGRF5 MRPL51 AXIN2 EZR CCDC180 ATIC LMTK3 PPM1L COL6A3 ANGPT2 SYNE1 TLL1 FAM78A ZNF703 PLEK CES2 RSPH6A ABRAXAS1 PROSER3 RHOJ GJB1 GLUL KCTD2 DLG2 TGFBRAP1 NDUFA2 LRRC1 TM7SF2 TMEM171 LUM HOXD10 ROBO4 ARMC12 GLRX5 WDHD1 COX4I1 GRID2IP RELB MARVELD3 CTNS STARD8 HPGD RASA4 ARHGEF6 ARHGAP45 MUC13 C1orf115 CCT6B PSPH SPP1 MAP3K9 NDUFAF6 CYP4V2 S1PR3 MMP2 LRRC36 ANKRD66 DNAJA4 TMEM37 PLEKHH3 COL18A1 RRAD CAMTA1 LAMC1 MEOX2 SCARA3 PKIA AOX1 USP28 TXNRD1 UNC5C NDNF KLF17 WIZ CLMN GPR83 MYO6 EGR2 SGMS1 VCAM1 KDM5B CYP2J2 MYO1A CYB561D2 C11orf68 GNB4 ASAP1 COL4A1 LGR6 OXA1L MAP4K2 TMOD3 KLHL14 RGL1 COL15A1 BCO2 HIVEP3 KSR2 PRKACA ANP32B CFI RBP1 NDUFS3 ABCD4 TXNDC9 CYP27B1 SALL3 SLC44A3 UIMC1 INPP4B QSOX1 ST8SIA2 TIMELESS HGF ADGRV1 DPP4 PHF11 GYPC BCAR3 ATG10 FAM110D USP27X EIF2AK4 ADGRL2 RAB32 INAVA VMP1 XKR8 ACP5 ULK4 SLC22A16 QDPR CLDN4 PGM1 NDUFB2 TSKU NECAB3 HOXD8 NOS3 NTS BCAS3 MOXD1 GNS ICA1 HEYL TDRKH PCDH12 VEGFC SH3BP5 REPS2 MYBPHL SHTN1 MYO18A CCDC89 PRKD3 NXPE4 DGKB JAKMIP2 COLGALT1 NDUFA10 ABCC9 EPHB3 KCNAB1 UQCR10 TEKT2 SMPD3 SEMA5B ITGA2 SLC27A1 RPL12 HINT2 POP4 ADAMTS2 ABHD14B SULF1 PFKFB2 SNX25 FANCD2 MAGED1 STYK1 NOS2 TMOD1 KBTBD2 CCDC181 LGR5 SCPEP1 TFB2M C1QTNF6 ASPG ATP5PF BACE2 IGF1 HSD11B1L SSBP4 TLCD1 GBP5 PARVA TXNDC15 IL1A FUT8 ABLIM3 PCDHA5 LRRC17 DRC12 TMEM140 TULP3 CTDSP2 HIGD1B TMEM134 RALGPS1 PTHLH WDR73 KCTD15 P2RY6 PITPNM2 PGR TEFM GUSB AHNAK2 PAPPA2 CDH4 FGB ATP9A ACO2 PTPN14 CSF2RB TSPAN1 FZD9 SDK2 SLC25A20 TIE1 PPM1F EFHD2 TNC DUSP14 AVPR1A DNM3 PDGFD C19orf18 PEX1 RAB29 PTGES SLC35G1 TCF4 CYYR1 ARHGAP26 LOXL2 H2BC5 ADAMTS5 SNPH ACACB PLPPR1 CFAP298 GJA4 RASSF8 GRAMD1C DLK2 RNF128 PLAAT3 THBS2 HRC SYBU NKG7 SLC7A8 HOOK1 ABI3 VNN1 HLCS ZFTA ARHGAP31 ARMC9 TSGA10 ANKUB1 HPCA SDHD TMEM218 TMEM107 TMEM231 BTG2 GARRE1 KYNU ERVW-1 DRAP1 MEAK7 TSPAN15 PDE8B C1QTNF3 C16orf96 POLR3D PTPRN2 KATNIP GPNMB ADGRG3 FOLR1 CCNB1 LPXN PIK3R1 CCL20 FCMR CD244 HLX FGD5 ARHGEF3 TTC38 BZW1 NIPA1 NPM1 EGLN1 SLC66A1 FTCDNL1 C6orf52 VRK3 SUPT20H ACP6 ASXL3 GREB1 NDUFB7 CIPC SULF2 PDGFB SHROOM3 TSTD1 NDUFC2 RGS22 PLEKHB2 SLC16A1 DNAH10 SEL1L3 WIPF3 SARAF EXOC3L4 DMAC2 KLHL32 ASGR2 CD8A FAM107A ATP6V1H CLEC1A MOG CFAP69 HEXA PHF21B NUP98 SLC9A2 GPRASP2 ENPP1 TXN2 DYNLRB2 ELF4 RXFP1 GATA3 OPTN ATP2B4 COX8A GTPBP6 LAMC2 ZNF773 PPP5C DNAH3 FAM78B AQP11 TNS3 MGAT3 GPN3 CRABP2 PRRX1 LONP2 GPLD1 RGS16 MCEE MOCOS BIRC2 ZDHHC13 FANK1 DNAAF6 SMURF1 UBB ADM5 SH2D3A SHROOM2 HAPLN3 TTLL9 SPHK1 SLC47A1 ERICH2 DOCK6 TOX GUCY1A1 NHERF1 PRMT2IP PLTP PLRG1 SYT17 ZNF521 DYNLL1 PC WNT2 LRRC49 NDUFB3 AMZ1 SHISA4 SH3PXD2A RASSF3 JAG1 SNX15 COXFA4 RTN4IP1 WDR62 ERBB3 PCDH19 CDC7 SLC28A3 RASIP1 SH3TC1 RNASE4 LARP6 TLCD3A BMP7 FPGT-TNNI3K P3H1 NDUFA3 CEP89 ATP5F1B MTMR4 PFKFB3 STK4 NEDD4 CHST7 TJP2 GDPD1 AVIL OLFM1 ZFYVE1 RNF149 PDE3A PRR7 LGALS12 NGLY1 TSPAN19 AJAP1 GLIS3 PTPRS UTP4 LRRC8E NEFM FSCN1 IAH1 CFTR C3orf70 TECR FNIP2 VDAC2 ELOF1 CAMKK2 TNFRSF1A TGFBR2 SEMA6B GPA33 TTC4 GRAP PDE6A PKD1L3 NRP1 NAB1 CD93 E2F7 PNMA2 IST1 FAM169A NPY5R ILDR1 GABRA4 MON1B NLGN3 FLI1 ALCAM UPK3B PCDHB14 PRDM1 SEMA3A TMEM132C PGAP6 SFMBT1 PIP4K2C CHCHD2 FXYD4 DCXR EPB41L4B TBC1D9 DAZAP2 RPGR GPX7 RAB3IL1 TFAP2C ZMYND12 TYW1B TRAPPC4 TGFB2 DPYSL5 ABR CASP4 BTG3 RINL PATJ SERPINE2 FGD1 GPAT2 NEIL2 USHBP1 TSG101 MLKL RET SEC14L6 LBP FAM241A GK GRK5 MAP1LC3A LRP2 ARFGAP1 EYA2 CCDC88C SEC14L3 VPS37C LIF LRRC2 ABHD1 CAPN6 LRAT NEFL LMTK1 PIM2 SNAP25 WDR47 EPCAM SLC5A1 RAD9A TM4SF18 DYNC2H1 IQCK BAIAP2L1 RGS6 SERPINF1 ATP6V1D DDO MCCC1 ZFP36L1 RIPK3 NNAT SLCO3A1 S100A13 ZNF112 SLC24A2 TYSND1 RNF13 IQGAP2 CMTM5 PINLYP DDR2 TNNI3 CACNA1A ZBTB18 SORL1 HMOX2 CFAP161 EXOG GALM COXFA4L2 CTSL SRSF6 DRC3 CHI3L1 BARX1 KGD4 GRB10 SLC16A11 GSPT2 PABPC4 OST4 ANAPC16 R3HDM4 KIAA0513 PLD1 PHGDH CARD11 COL5A1 CLIC2 LGR4 DIO2 CD72 ACSS2 LMNTD2 ABCC5 AFG2B IGSF10 RPS26 SMIM17 CROT DENND1B LAMB3 CDS1 FH DENND5A SLC25A37 SYNJ2 PIGR ENTPD4 EPHA2 TAB1 WIPF1 TMEM106C HOXD4 ALDH5A1 ANP32D DHFR NDUFS7 SDHB COL1A1 WNT10A CNDP1 COX5A MSANTD1 C4BPA NETO2 DPEP1 TLR3 POLDIP3 NPR1 RETSAT CCNDBP1 S100PBP SLC2A12 PDE9A MCF2L EOGT SNAI1 PIAS2 CHP2 MYO15B EGFL7 LYPD3 BLTP3B KIAA1614 PDK3 TAC3 ARMCX1 ZDHHC18 CCDC81 ALDOB TMX2 CYP2D7 CXCL11 ENTPD5 CCDC106 APPL2 EPS8L3 SHBG JPH1 GHR FRMD8 SLAIN2 IGFBP4 CLIC5 AEBP1 AMBRA1 DELE1 WDR86 TRAPPC1 ZNF77 PDE1B AHCYL2 WASHC5 NDUFB9 RMC1 PLA2R1 EPB41L2 CIBAR2 GYS1 OPTC PLA2G12A RSPH9 ACKR1 BDKRB2 MDFI PNPO EXOC3L1 EXT1 KLF10 MIGA1 SHANK3 COX16 CACNB3 STS COX5B PCDH8 NDUFA9 MDFIC CTSC MEGF6 TBC1D7 KDR KCNK16 ALKBH1 PRRX2 PLBD2 ATP6V0E1 TST WFDC2 PLEKHA6 PMEL ERN2 SSUH2 FKBP10 RNF24 PDGFRB ADIPOR2 LRRC4C NTRK3 MEOX1 TBC1D30 LRRC32 RAPGEF5 GADD45G ELF5 TMEM106A AK7 FBXO5 GALNT18 HOXA9 BICDL2 GSTM5 CCNYL1 RHPN1 NDUFAF3 PCDHB15 RPA1 C8orf34 AKTIP WDR31 CLBA1 IL1R2 IL34 VEGFA NOTUM TCEAL9 PCOLCE FCER1G CXCR3 RGS10 RFK MED31 MAP7D1 ITGB1BP1 SEMA6A RHPN2 TBX3 ZNF713 P2RY14 RAD18 SLC16A5 PODXL GNAI1 TRPA1 GABARAPL2 SLC4A11 A4GALT MCTP1 TCEAL1 ZEB2 TPD52L1 PPFIBP1 AQP1 MT-ND4L NDUFS1 CXorf58 SLC7A4 NOG PTCH1 CD63 CYBRD1 SLC8B1 PRDX3 IGSF3 PTPRK FAM221A TRAPPC6A GBP2 TMC1 FAM124A SERHL2 GATM KRT1 CRADD MCF2 TNFAIP2 RERGL TLE1 DYNLT3 ATP6V0A1 EXO5 QRFPR ZNF532 CACNA1G FAP SARM1 DGAT2 SLC37A1 C1QTNF7 ANGPTL2 NME9 ZNF808 GABRE NT5C2 AHR ATP10D TMPRSS6 NKIRAS1 CDC20B ME3 CARMIL1 PADI2 CADM3 SAXO4 IFT22 C1GALT1 NDFIP1 LEF1 CTBS UQCRH ANKRD29 NFATC1 ITGA7 NMRAL1 SLC27A2 LAYN GOLGA1 ENTREP1 SH3TC2 EBAG9 RWDD3 MT-ND5 DNAJC12 RASGEF1B STAG3 CASP7 SLC39A4 TTLL10 LAMTOR4 HS1BP3 MAN1A1 TSPAN8 PCYT1B WNT11 IHH METTL3 LPCAT1 SERINC3 PAPLN CYC1 DIPK1A DCAF8 DNASE1 CPNE5 CLN5 REPIN1 LRRIQ1 SLC25A47 NEO1 TNFSF10 GZMM MYBPH PLAUR ZFYVE9 PPP1R16B CDV3 PIERCE2 BOLA1 CD200 ANKRD45 TMEM176B BTRC WDR82 TTF2 NBAS STRBP UGCG FZD4 DCAF16 TTYH3 RTTN THAP8 DRP2 CALY KLF11 SDAD1 RIC3 UGGT2 CYP27C1 EYA3 CIDEA STPG1 CCDC90B EML2 CDHR5 ABCB6 EGFLAM CALHM2 PCSK4 XK FUCA2 SHLD2 EPHB6 KLHL2 ARHGAP29 RARB ATP5MF PHLDA1 STRIP2 CFAP47 ZNF438 BPIFB1 FAM20A CST6 MAB21L3 LMTK2 CYB5A IDH3B COL11A1 RAB11A UQCRC2 LTBP1 CDH5 IQSEC1 SPAG8 VSIG2 MAP3K14 ZDHHC14 DDX24 RNASEH2B NPY4R ELOVL7 ZFP69 BRINP2 SSH2 ARHGEF10L MINAR1 STX6 OCRL ALDH1L2 DOCK10 GALK2 AGMO OLFM2 PTPRJ OVGP1 TMTC1 AP3M2 APOE MAMSTR TSPAN12 RADIL MPZL1 PLK2 HPS1 SH3BP2 CFAP53 HELLS ADAMTS18 NAT2 SLC13A2 TSNAXIP1 NREP ARL16 CCND3 HTRA3 SNRK EFCAB11 ABCB10 EBF1 FKBP1A PRICKLE1 KLHL8 TMEM248 P2RY1 LOXL3 ACAT1 MYBPC2 RAB11FIP1 ZNF84 DTX1 RNF26 APCDD1 VIPR2 MIOX HS3ST3B1 IRF8 PROCR BNIP3 SLC7A9 MYDGF FCGRT OBSCN DSG2 CBX1 MFGE8 LRG1 LSM5 VDR CTSK MAP2 RBM19 LAMB1 CPAMD8 CCDC80 SOCS6 TCN1

Column: 5_abril-parreno_l_et_al_luteal_sup_file2_ioac130.xlsx-Table_S7_DEGsSuffolkvsNWS-Gene_Name
Caption: Protein 4 (PCP4), MAM Domain Containing 2 (MAMDC2), Alpha-2-Macroglobulin (A2M), and Thrombospondin 4 (THBS4; **Supplemental Table S2**)  Click here for additional data file
Genes (1389): STON1-GTF2A1L GEM SCN4B SPRY1 MYH11 AREG ADAMTS14 RPF1 GRID2IP AHCY NFYA MELTF DUS4L ASXL3 PTN NELFB PI16 TSC1 SHROOM4 ZBTB46 ARNT NDUFA2 SPRED2 TLE4 DUSP1 PLIN4 RAB6B CCDC136 FAM89A METTL5 MYL12A BRMS1L CYFIP1 FAM114A2 SGSH ATP9B SOX12 CHRM2 ANTXR2 PLEK SEMA3G SLC38A7 ADAM17 SMIM11 DDX19B THAP9 NCOR2 ACO1 ANGPTL1 RARB COMMD10 HEBP2 NECAB3 C1QTNF12 MRPL52 MLLT6 ADPRH ZHX2 ZCCHC4 RNF180 GFPT2 DPT PIWIL3 PLCD4 STMN1 AP4B1 NACC2 NFE2L1 ACTA1 PIK3C2B XPOT HFM1 SLC26A7 IRS4 CCN1 CLSTN1 CXCL16 TMCO4 RAP1A PSD3 RSPO3 HS6ST1 SFRP4 PRRC2B MED6 LOXL2 CISD2 SLC35E1 VRK2 RGN TCF23 PDLIM3 PLP2 WDFY2 MNT CFL2 GPC3 ELAC1 CSRP1 ZNF77 ZNF235 ARSI OS9 NRP2 ICOSLG MRGPRF DUSP16 TRMT5 CENPU IGF2R KATNA1 NDUFB3 EID1 SGCA BRIX1 CTPS1 ABCA3 CAP2 RGS6 SLC39A8 CAPN2 KDM2B RET ATP5PD GNPAT SCMH1 RNF175 FHL1 LAMC3 CSTF3 ATP1A2 PHLDB3 MYD88 GDE1 SCHIP1 S100B SRGAP1 BNC2 RGS10 SLC5A1 ABCA7 PTPRF SNCA A2M ZYX ATRAID ACIN1 PGRMC1 LRRC3B MCEE PPP1R9B CTH SETD3 KIFC3 LEMD3 PAPPA NDST4 HSDL1 SDF4 KCP COQ10B HEATR6 CD79B ABCA9 DACT3 EGFLAM MRPL47 LYN SCAPER PLCG1 BRF1 EMILIN1 SLC38A10 JUN CSRNP1 LNPK STK39 MTUS2 PLCB4 MYADM MGRN1 TMEM47 MAB21L3 APBA1 HCFC1 SUMO1 DCBLD1 TRAPPC13 KCNH2 LANCL1 BCKDK BAD PRUNE2 CCZ1B PARL DUT MLF2 AMN TMEM132A PTPN20 MRPL41 PDLIM7 KIAA0408 PWWP2B DYNC1H1 ADAMTS7 ZNF791 FOXA1 DCXR PYROXD1 TMEM14C ACSF2 ANAPC16 PMVK PDCD1 TRMT10C CADM3 SLC35F1 BLZF1 TPST1 CETN3 A2ML1 TGFB1I1 TNFRSF13C INPP5K PDE8B NAALADL1 ECD CCN5 CHAD COA6 TFAP2C WDR41 TXNDC9 PRKCA PABPC1 PSMG2 SMTN REEP2 LRRK1 CSPG5 SEC61G GPLD1 FHL3 SLC36A4 TJP1 TMEM176B PDZRN4 SLC24A3 RIPOR3 MTMR14 SMCR8 GPAT4 TRPC4 SDK2 PLD4 GLRX3 PTGS2 PODXL VPREB1 PGM5 RIMS1 JAM3 CTNS DACH1 TYW3 TIPARP PPCDC PDPN AMOTL2 PODNL1 SCN1A HPF1 N4BP3 ATP5MK REEP1 SERTAD3 AGAP2 ITGB1BP2 CEACAM20 AK4 FAM222B RNF4 BEND6 MRPL35 GYG1 SELENOK CNTNAP3 NDRG1 FERMT2 CLIC6 RUNX1 COMMD6 WDR86 SLC9A9 SCN5A PPFIBP2 FGL2 TMOD2 STK11IP PLK4 NDUFB5 CDH3 UBE2D2 ILK AGPAT5 IL20RA MYO10 KIAA0513 GRID1 DOP1B ITGAX ACTN2 NALF2 DSTN DYDC1 PLXNA4 STAC HYLS1 TRMT10B CALD1 CENPP BRD4 PAFAH2 CXCR4 TIPE3 PLXNA2 IL17RA HAUS3 CCDC171 ZNF143 SPAG16 GALNT17 PLA1A C1QTNF6 HECW2 DHCR24 NDUFC2 AMFR MYL6 MRPS18C CLCA1 PLEKHH2 SHOX2 ATP2A3 RELN ITM2C HSCB TPM1 YAE1 SYNM NTNG1 INHA IRAG1 VIPR2 SLC24A2 FH RBX1 LONP1 NOTCH4 NDUFS3 RASL12 C4BPA EEF1A2 KBTBD12 ACTR10 CREB3 C1QTNF1 SS18L2 GMPS SLC2A4 STK10 NEURL4 GLDC BAG2 HPSE2 MYOC ZFP1 NADK C6orf89 LPAR2 MAD2L1BP CUL4A WDR33 PARVA ATP2B3 ARHGEF5 CDH26 TTC14 TP53I3 G2E3 S100A8 CDCP1 ZNF277 ADGRG1 MRPL50 MID1 HMG20B B4GALT1 APIP SLC19A1 MCTS1 TMEM126A CEMIP2 TSTD2 MTUS1 TSTD1 PKIA PTPRN2 COX7C CEP20 FBXL19 CEP95 CPEB2 PLEKHA4 NF2 C1orf210 GBA1 COX16 MRPL11 GRK2 SNW1 C9 NARS2 FBXW2 KYAT3 CDKAL1 MAGEF1 RBM24 NOG ECE1 TUBA1B RTN1 SLC6A1 ST14 PRAM1 MBTPS1 SYNRG BICRA BTBD10 CRYAB SLC9A5 ATP5MF GTF2IRD1 CCDC25 RAB11FIP1 FBXO31 RAI14 WDR37 BAALC WHRN MRTFB CD74 TPRKB FMO3 PPP1R15A CD79A PRRG1 KANK2 PDGFRB ITGA8 BCAM CERS5 STMN2 TNS1 PALLD DOCK1 TOMM22 ELOVL2 PPEF1 RPAP2 F8 NBEAL2 IL17RB MYL9 VAV2 TACSTD2 RHOBTB2 AP3D1 NCOR1 SEC16A IL17B UBAP1L TPST2 FYCO1 CHD7 NGF CDK16 GJB2 ZNF646 MRPL39 KCNT1 DNAJB14 PPP1R26 WASF1 RBSN TAF13 SGCE SH3BGRL CPXM1 UBD CNTLN PDE10A DLG3 GGA3 CILP NIPSNAP2 UBE2B APCDD1 TNFAIP6 CACNA1A CWC27 FABP4 GPSM2 ADAM11 DAGLB NOL7 MAMDC2 AKTIP PDXK PARK7 DYRK1B JAK3 SLC25A4 EGR1 TPP1 HIGD1B SORBS1 CCDC90B PIGR RARS2 DNAJC25 FAM217B TMEM45A EMC2 MRPS22 ASB2 MMD SLC11A1 GRK5 TNFAIP2 BUB1 SYT17 BAZ2A TRIM4 FBH1 CENPQ MLXIP SBDS KCTD17 SDS PLA2G4F ZNF569 TBP DNM1 HEG1 WIPI2 WNT16 ANXA13 AADAT FABP7 PPP1R14A ALPK3 MDGA1 TCTN2 VIT PFKFB4 KLHL27 SAMD11 ZC3H7B SPTBN5 COL20A1 THAP12 SDK1 PRDM15 SERPINF2 NDUFS4 ADCY4 NUP37 DRAM1 MYH14 KRT4 MYO1E PEX3 CITED2 SKIC8 DPM1 SCNM1 RBPMS2 LAPTM4A ZBTB40 ARHGAP10 TCEAL8 VAC14 MB KCNG1 KLHL33 VBP1 ABHD17C PCNX3 COCH PPP1R12A PRKAR2B RRM2B FASTKD2 MASP1 ANKRD11 ATG4C ZNF385B PNRC1 FLT3 RBM3 FAM3B FRMPD4 RAPGEF1 TRIM25 SCARB2 NEDD1 WNT6 PSENEN NAE1 KCNK6 C2orf68 PAIP1 PSMA2 CDC123 HIBADH NOS1 MYLK HSPA12B FMC1-LUC7L2 XPO6 DPYSL5 MRPL54 SETD9 TAF1B SF3B6 GRN SLC38A12 TFCP2L1 UTP11 KIAA1671 EFNA5 FAM204A TNFRSF12A PTPN1 MFSD6 CACNA2D1 SGCB SFXN4 CDADC1 HOXA13 EP400 BTNL9 RREB1 ACKR1 KCNN3 SPRED1 HBS1L A4GALT RBIS SLX4 SEC14L6 CLDN1 RBM45 KCNMB1 RAD17 DAGLA SH3TC1 SEMA3C RBPMS ACVR1B TEX30 CHD3 RHOT1 ADH5 NR4A1 SUPT6H PLEC ZRANB2 SLIT3 NKD1 PPP4R1 MZB1 FES CAPZA2 CCDC85A TSSK6 HMGXB3 MPLKIP DSP MADD LRRK2 NDUFB9 MDN1 TLE7 GNG11 IL20RB MYOCD RAB5A TMEM50A EBI3 FLNA DPEP2 PSMA3 ACTR6 ATL1 CCNH TNFRSF1B GLIS2 TAF6 GLIPR2 CGNL1 ZNF76 CAPN6 PEG10 MICU3 NUAK2 DYNC1I2 CBLC STXBP2 BEND5 DUSP23 EMP2 CLCN4 RRAS ARL3 STARD13 NAT2 KLF13 TEK RB1CC1 FNTA SIRT1 MGAT4B CFB PCP4 KMT2D ASPH SNED1 SPON1 ABCA1 ZFHX2 GJA4 NDUFAB1 FRRS1L SPOP ZNF384 TMEM150C MAP4K4 PXDN C16orf89 PRKDC PDE3B TSPAN18 ISCU AGBL3 RAB29 VCL CD164 CDKN2C METTL22 PRMT9 WNT7B ACTA2 TAF11 CCDC62 FERMT3 ITGB1 CAVIN2 PATL1 SCML2 RMI1 DDX20 MTERF4 LRG1 HBA2 TENM3 FRMD4A CD163 EMD DES DCAF13 SLC66A1 MTHFD1 RAD51D SOX4 INSR ZFP36 COG6 FAM180B KIAA0930 PHKB EPS8 APOO PRKACA SELENOF PNPLA1 ACTR3B DOCK6 DTX2 SAP18 NECTIN2 EIF2S2 PDE9A DTWD1 ESRRG CCDC59 MTERF2 POLR1A TRRAP LRRFIP2 KAT6A PAWR MLEC CAMSAP1 GASK1A PTPRU SYMPK CAMKK1 SHANK3 SMARCA1 ALDOB PLPP5 MALSU1 DPEP1 PCDHB15 FAM20A ZNF618 STX7 SCRN1 ZEB1 ABR SLC46A1 SH3RF1 BMP1 DENND2D VAT1L DNAJC19 NUF2 DNM2 APLP2 DEAF1 MRNIP PCP4L1 UPF1 VAMP4 FRMD1 RNF150 ABCC3 TSHZ2 CDC37L1 SWT1 COXFA4 P2RX1 ABCA10 SPDL1 RUBCN ULK1 RIPK4 FEZ1 RNF5 CTSB TERB1 MBNL1 TMC1 WDR47 CNN2 RCC2 INF2 JUP SHOC2 MYO1F KRT23 CALML4 CATSPERG ATPAF1 KCNQ1 SSX2IP RBBP4 SSPN DCLK1 TMEM165 OXNAD1 CDC73 MKX SESN1 HECA PLAC9 PBX2 TCN1 MYO9B KCNMA1 SLC12A6 ZNF710 SPG21 CHD1L MOV10 NEXN NUP107 JPH1 SNAP91 CEP63 GTF2B EHMT1 SYNC RAB11FIP3 TES GCNT7 RAB2A CNEP1R1 KDM2A SUB1 RNASET2 SLC6A4 STIM1 PLVAP XTBD1 LRRN3 FNBP1 COPS8 NUP214 CLIP2 TSPOAP1 CMSS1 SLC9B2 TEFM GGNBP2 SFMBT2 VDAC2 FNIP2 C8orf33 SOX13 BPIFB2 POLB DORIP1 PPP1R12C SLC25A3 SHQ1 UNG NOS3 NDUFB4 ARRB1 SIPA1L3 NXPE3 WDR11 NDUFB11 TNNI3 USP14 PYGM FOSB TLE3 OXTR SPTBN2 SLMAP VWF ZFP57 KLHL41 POFUT1 FLNC NTAQ1 TAGLN NYNRIN MRPS31 ROBO1 STXBP3 CITED1 PSMB4 ARL2BP CAMK2G PIGB PRKCD RECK ZDHHC2 TBC1D19 TGFBR3 SLC15A2 UBR4 PPIE REPIN1 CORO1C ARHGEF25 NHERF2 UNC50 PRR14L EIF2A LIMS2 CKB STRN4 IMPA1 THBS4 MAN2A2 ALKBH7 GALNT6 GLMP ERN1 TMEM176A NCKIPSD DMBT1 EEF1AKMT2 HACD1 ATP5PF HAUS2 PRKACB NCSTN TNFRSF11B SRPK3 SNRNP200 MSRB3 ACADSB CERT1 NSMCE2 TOMM70 ADRA1B KLHL23 HCAR3 PPIP5K1 AGRN TTLL12 RXYLT1 ZDHHC13 TMEM132C GPX3 LRRC40 MRPL32 PIGF ABO HUWE1 CLGN BANF1 KLK4 EIF3E VPS29 UCHL1 ACACB RPS25 SHCBP1L TNK2 GTPBP6 IFT27 RNF20 EML1 BBS5 PRDX1 MUC16 RAB12 EYA4 PRDM16 WNT5A ARHGEF11 HPCAL1 FAT3 FBP2 TPM2 NOTCH1 YY1AP1 TRANK1 FAM177A1 DTX4 RFC4 FARP1 PLXNA1 VPS35L RSPH6A CIBAR1 CES2 ZFYVE26 IP6K1 PCDH1 PI4KA USP30 CAVIN3 MXRA7 IDNK KCNMB3 EXOC3L1 SNX18 DNAJB4 GLG1 NKX3-1 TGFBR2 GLMN SRGAP2C SLC47A2 THEM4 DPYSL3 ATF3 ART4 CNOT3 NPAS4 RNF103 NTNG2 ADRB1 GNMT HLA-DRA SNX24 RPA3 ZFPM2 INKA2 LTBP4 ECRG4 TOR3A TMEM60 ATP23 CMC2 OBSCN P3H1 MRPL30 HSPB1 CDH19 EAF1 DDTL SMOC1 PARM1 LRRC69 METTL24 TSPAN2 FGF18 SIT1 RASAL2 CDH8 WNT10B BTF3L4 UBE3A PLEKHH1 WNT4 C17orf58 CRACR2A SSBP1 CFAP36 GIGYF2 ZPBP PSAP NGEF BCLAF3 NR5A2 GET1-SH3BGR SIMC1 HSPA2 EP300 SLC7A10 KLHDC8B PIGT MAP3K4 LDLRAP1 LVRN TM6SF1 RHEB ZDHHC3 CDC42BPB BCHE TOMM20 NAV3 CEBPA EFHC2 CCNI IL1R2 KDM6B RNF125 VGLL3 DMD PDZRN3 IMMP1L CTNNBL1 POPDC2 MED30 DGKG PREX1 ADAMTS1 PAPPA2 SSR1 RYR3 CHST2 PLN IL6ST RPL6 ARHGEF40 CHRAC1 ANKRD49 APOL4 LMO4 DAAM1 TTLL4 ORC6 PTGIS UFL1 SCRG1 HDAC9 TNNI2 WFIKKN1 CYP4F8 SIPA1L2 KDM5B AUTS2 GSE1 BRSK1 ORAI2 DIPK1A WFDC1 F11R EPN2 GGT5 TCN2 CGRRF1 JPH2 SEMA4D HECTD2 NXPH1 ENOX1 TM2D1 SLC25A14 ABCC4 XPO7 PIK3C3 FRMD8 FOXC1 CACNA1G CDAN1 ZNF385D PTPRM GATC TMA16 PUS7 QSOX1 CBFA2T3 SCUBE1 KCTD14 ATP6AP2 TICAM1 ZSWIM8 NMB MYO1D PSMG1 ZNF383 ORC5 LMOD1 TRMT11 ANKRD40 PDCD5 CDC25B NDUFA5 SNRPB2 AIMP1 SARNP MSMB CREBBP FOS SENP6 ZFAT PRKCH CMKLR2 MPZL1 RNF139 PPFIA4 SH2D6 PJA2 GATA3 RIMBP2 HTT KANSL1 IL27RA MMADHC GTF2A2 MDC1 CENPK MCAM C18orf21 ZNF75D PITX1 RCAN1 BANP ACTG2 PHOSPHO2 POLR2A SNRPA1 FILIP1L DAB2IP NDUFB6 CLPTM1 ATOH8 LNX2 IKBIP KAT6B MYH9 UNC5B ANKRD13B SYNPO2 ARID1B TUSC3 CYP8B1 ACP2 PLA2G2C ANKRD24 PHF24 NIBAN1 NUFIP1 MED31 PRDM6 PLPPR1 SCUBE2 ZNF133 FLII ICAM2 RAB3D HTATSF1 FILIP1 TTC17 SKP1 ANKRD31 CPSF1 SLC35E2B SLCO3A1 KHDRBS1 DCAF12 DTNA VDAC3 NDRG4 C11orf58 RAB23 PREB EXOSC9 WDR81 PIGA GIT2 MYO18A TMEM184B NFIL3 CDYL MGARP HSPE1-MOB4 SPEG PHPT1 ZG16B UBE4B NUCB1 MEOX2 STK11 PRELP ABCB6 COPS4 GDF10 FURIN MAST3 CELSR1 PEX13 RFTN1 ASIC2 CNN1 TBX2 CREB3L3 PPP3CB C3 RSU1 ADAMTSL4 RTRAF PNCK MTHFS C1orf198 TMPRSS4 ZNF335 ART3 DENND4B SLC52A3 RAB35 SP1 CDKN1B PRDM8 MUC5AC CSNK1A1 LPO NPHS1 HS3ST2 CRISPLD2 PPM1F MRPS35 CHRDL2 COL28A1 GTF3C6 SLC16A7 RCBTB1 GOLM1 ADAMTS16 MLKL SMPD4 SMIM26 SPEN SIK3 FBXO42 SMU1

Column: 4_abril-parreno_l_et_al_synchronised_luteal_sup_file1_ioac130.docx-2-Gene_symbol
Caption: The top 5 downregulated DEGs in Belclare compared with Suffolk are shown in **Supplemental Table S1**  Click here for additional data file
Genes (8): GEM FOXC1 OXTR NR4A1 SLC6A14 A2M RSPO3 KCNG1
